Gene lists read by software from the paper's tables and supplementary files (Rummagene). Names were converted to human gene symbols, whatever the organism studied; row order is not kept.

Genes (10): BCL2A1 NEIL3 PAX5 PNRC1 PRDM5 S100A12 S100A8 SKA3 SWT1 TMA7
Column: biomedicines-12-00991.nxml-Table_2-Ensembl; biomedicines-12-00991.nxml-Table_2-HGNC_Symbol

Paper: PMC11117897
